Gene lists read by software from the paper's tables and supplementary files (Rummagene). Names were converted to human gene symbols, whatever the organism studied; row order is not kept.

Genes (10): BDNF, BIN1, APP, ABCA7, ANK1, PSEN1, APOE, BACE1, MAPT, TREM2
Column: v1.xml-TABLE_1-Gene

Paper: PMC13678525
